Paper: PMC2816664
Source: Rummagene, which extracts columns of genes from supplementary tables. Genes are given as human symbols even where the study used another organism, and not in the table's order.

Column: 6605505x8.xls-Sheet1-Hypermethylated_genes
Caption: Click here for additional data file
Genes (24): AGO1, APOLD1, CCDC82, CDX4, CIMIP1, EOMES, FAM156A, H2AJ, MAB21L2, MAN2B2, MNS1, NLRP3, NPY, PCDH10, RBMS3, SLC40A1, TIAM1, VBP1, XAGE1B, ZFHX4, ZNF480, ZNF615, ZNF780B, ZSWIM2

Column: 6605505x7.xls-Hypermethylated_promoters-Gene_Symbol
Caption: Click here for additional data file
Genes (390): A2M, A2ML1, AASS, ACAN, ACSM1, ACTB, ACTN2, ACVR1, ADAM32, ADCY5, ADGRF3, ADGRF5, AICDA, AJUBA, ALDH1L1, ALG10, AMIGO2, ANGPT1, ANKS1B, ANO2, AP3M2, APOLD1, ARHGAP9, ARHGEF5, ARSF, ATP13A4, ATP7A, B3GALT2, B3GALT5, BACE2, BCAR3, BCL2L14, BECN1, BICD1, BIRC3, BOLA1, BTNL3, C14orf39, C1orf52, C3orf62, CACNG3, CADM3, CCND2, CCSAP, CD1A, CD1C, CD1D, CD1E, CD4, CD84, CD96, CDC16, CDC20, CDCA2, CDH12, CDK14, CDKN1B, CDX4, CFC1, CHD4, CHM, CHRM3, CIMIP1, CLEC2B, CLEC4C, CLEC4M, CLK1, CNTN4, COL1A2, COLQ, COQ8A, CPEB1, CR2, CRACR2A, CREB3L2, CREB3L4, CREG1, CRYGB, CSMD1, CSTF2T, CTHRC1, CTNNA2, CTSK, CYP4A22, DAB1, DBX2, DCTN6, DDAH1, DDR2, DDX11, DENND2C, DGKG, DIRAS3, DMD, DMRT2, DNAI3, DNAJC6, DNALI1, DSCAM, DTNA, DYNC1I1, DYNLRB1, DYRK3, EDNRB, EID1, EID3, ELAVL4, EMP1, EOMES, EPHA3, ERICH3, ERLIN2, ESX1, FAM111A, FAM156A, FAM163A, FAM194C, FAM3B, FAM90A1, FCGR2B, FGF12, FGF23, FGFBP1, FMO1, FOSL2, FOXJ2, FOXL1, FOXN4, FREM1, FRMD4A, GABRG1, GALNT17, GATA4, GIMAP8, GLRA1, GNA12, GOLIM4, GPNMB, GPR85, GPRC5A, GPRC5D, GRHL3, GRIK2, GRIN2B, GRM8, GTF2I, GTPBP4, H2AJ, H2BC18, H3C6, H4C6, HECW1, HLA-G, HMG20A, HOXA3, HOXA7, HRNR, HTRA1, IFFO1, IFI44L, IGSF3, IGSF9, IL22RA1, IQGAP3, IQSEC2, IRF4, ISLR2, JCAD, KAT2B, KATNAL2, KCNA1, KCNA6, KIF26B, KIRREL3, KLHDC8A, KLHL36, KLHL42, KRTAP11-1, KRTAP13-2, LANCL3, LCP2, LGALS8, LHX8, LHX9, LIMS3, LMAN1L, LMO3, LPA, LRRC23, LRRC4C, LRRN3, LRTM2, LTBP1, LYST, MAB21L3, MAN2B2, MAST2, MBNL1, MEF2D, MFAP5, MINK1, MLF1, MNS1, MOBP, MORF4L2, MR1, MRPL23, MRPS35, MTMR11, MUC16, MUC17, MX2, MYH6, MYOM2, MYT1L, NAT8, NGEF, NLRP3, NOS1AP, NPY, NR1H4, NRIP2, NSUN4, NTF3, NXF2, OGA, OPRK1, OR1B1, OR1C1, OR1E2, OR1F1, OR2B11, OR2L3, OR2M2, OR2M3, OR2T2, OR2T29, OR2T5, OR51G2, OR5M1, OSMR, OSR1, OXGR1, PABIR3, PAH, PAQR5, PCDH10, PCDH18, PCDH19, PCDHB3, PCDHB4, PCDHB6, PCDHB7, PCDHB9, PCP4, PDZK1, PENK, PHB2, PIP5K1B, PKIB, PKM, PKP2, PLA2G4A, PLD5, PLEKHA6, PLOD2, POLR3C, PON3, POU6F2, PPP1R17, PPP1R1A, PRB4, PREX2, PRH2, PRMT8, PRRC2C, PTGS2, PTPRO, RAPGEF2, RAPGEF5, RARB, RASGEF1B, RASL10A, RASSF8, RBFOX1, RBMS3, RCAN2, RCSD1, RESF1, RGS12, RGS4, RIN2, RNASE1, RNF10, RNF122, RNF14, RNF2, RNF216, ROPN1, RPS4Y1, RPS6KC1, RTN3, RUSC1, SAMHD1, SCNN1A, SDK1, SFPQ, SGCD, SGK1, SH3GLB1, SH3RF1, SIK2, SINHCAF, SIRPA, SIRPB1, SLC17A8, SLC25A37, SLC31A2, SLC39A1, SLC43A3, SLC6A13, SLC6A6, SLC7A3, SLCO1A2, SLIT3, SMPDL3B, SNX8, SPAG11B, SRPRB, SSH1, SSRP1, SSX3, SSX5, STK38L, STPG1, SUMF2, SYNJ1, SYT6, SYT9, TAL1, TANC1, TBX15, TBX5, TCEAL5, TCEAL7, TEAD4, TENT4A, TESK2, TFAP2A, TFAP2B, TFAP2C, THSD7B, TIE1, TIGD3, TIMM17B, TMCC2, TMEFF1, TMEM106C, TMEM125, TMEM52B, TMPRSS2, TNN, TNNI1, TRANK1, TRPM2, TRPV6, TSPAN9, TTPA, UBASH3A, UBQLN2, UNC5A, UQCC1, UTP25, VKORC1, VWC2, WDR64, WNT2, WNT5A, XIRP2, XYLT1, ZBTB20, ZC3H14, ZDHHC13, ZFP37, ZFP69B, ZIC4, ZNF705A, ZNHIT6, ZSWIM2, ZXDB

Column: 6605505x7.xls-Hypomethylated_promoters-Gene_Symbol
Caption: Click here for additional data file
Genes (264): ABL1, ABRAXAS1, ACAD10, ADAMTS19, ADAMTS6, ADGRA3, ADTRP, AFDN, AFF3, AGO1, AGO2, AGPAT4, AHI1, ALCAM, AMELX, ANK3, ANTXR2, APBB3, ARG1, ARHGAP26, ARID4B, ARL9, ARRDC3, ATG10, BCAR3, BRD9, C4orf36, C6orf89, CABLES1, CASD1, CCDC82, CDC42BPA, CDC42SE2, CDYL, CDYL2, CELF2, CEP104, CEP162, CEP192, CIAPIN1, CIDEA, COL3A1, CPA2, CREM, CSMD3, CYBB, CYBC1, CYFIP2, DCAF4L2, DCUN1D1, DDX10, DECR1, DEFB114, DMXL2, DNPH1, DOP1A, DST, DUSP22, EED, EIF3A, EIF3L, EMC1, ERAP1, ERCC3, ERCC6, ERI1, ESF1, FABP9, FAM117B, FAM135A, FAR1, FASTKD2, FBXO42, FBXO7, FGF20, FOXP1, FRK, FRYL, FUBP3, FZD6, GASK1B, GMDS, GNA13, GOLGA3, GRIN2D, H1-6, HHEX, HIVEP1, HMGCS1, HNRNPR, HOXC6, IL17F, IMPACT, JARID2, KANSL1, KIAA0319L, KIF18A, KIF1B, KIF20A, KLHL12, LATS1, LCOR, LGALSL, LHFPL2, LRP2BP, LYPD3, MAB21L2, MAD2L1, MARCKS, MEF2C, MET, METTL8, MGA, MKLN1, MLKL, MMP8, MRPL40, MRPS5, MSR1, MTO1, MTOR, NAIP, NAPEPLD, NAV2, NCK1, NDUFAF4, NECTIN3, NID2, NOL8, NPAT, NPHP4, NRDE2, NSD1, NSUN2, NT5E, OTULIN, PAG1, PARP14, PCMT1, PDCD1LG2, PDP1, PEG10, PHACTR1, PHF3, PHIP, PIK3C2A, PIK3C3, PITRM1, PLK4, PLOD2, PPFIA1, PPP4R1, PPP6R3, PRL, PRMT7, PRPF39, PRPS1L1, PSG1, PSG3, PSG9, PTPN14, RACK1, RAD17, RANBP6, RBM22, RBMS1, REV3L, RFX7, RGL4, RIF1, RNF139, RPL22, RPL37, RPS12, RRM2B, RSF1, RUFY1, SBF2, SCAMP1, SCG5, SEC63, SERAC1, SERP2, SERPINB7, SF3B3, SHOC1, SHQ1, SLC40A1, SLC6A15, SLIRP, SMARCA5, SMC4, SMCO4, SNRPD3, SNX16, SNX19, SNX9, SPAG1, SPICE1, STT3A, SYT1, SYTL2, TAF1D, TAS2R41, TBC1D22A, TBC1D31, TBC1D32, TCERG1, TDRD6, TEAD1, TIPARP, TM4SF20, TMEM167A, TNFAIP8, TNIK, TNS3, TP53TG3, TPRX1, TRIM2, TRIM28, TRPS1, UBR4, USP34, USP36, USP46, USP48, UTP14A, VBP1, VGLL3, VPS13D, VPS53, VRK3, WASHC5, WDR27, WDR55, WWC2, XRN2, YTHDF3, ZBTB10, ZBTB45, ZCCHC2, ZFHX4, ZNF148, ZNF230, ZNF318, ZNF329, ZNF407, ZNF418, ZNF473, ZNF480, ZNF528, ZNF532, ZNF546, ZNF582, ZNF597, ZNF613, ZNF614, ZNF615, ZNF638, ZNF644, ZNF761, ZNF766, ZNF780B, ZNF808

Column: 6605505x6.xls-HYPER_gene-associated_CGI-Gene_Symbol
Caption: Click here for additional data file
Genes (66): AASS, ADAMTS9, BIRC3, BOLA1, CDX4, COL14A1, CSTF2T, CXCL5, CYP24A1, DIRAS3, DMRTB1, DNALI1, EID1, EID3, FGF12, FGF6, FOXA2, FOXD3, GRIK2, H2AJ, H2BC18, H4C15, HOXA6, HTRA1, IL1RAPL2, IRX1, IRX3, JUN, KATNAL2, KCNA6, KCND3, KLHL28, KTI12, LANCL2, MINAR1, NIPAL3, NKX2-5, NPY, NTF3, ONECUT1, OSMR, OSR1, OXCT2, PCDH10, PCDHAC1, PENK, PKIB, POLR3C, PTGER4, SCRN1, SKOR1, SLC10A4, SLC2A2, SLC6A5, SLC8B1, SOX7, SPAG6, SYT6, TAFA4, TBX15, TENT4A, TFAP2C, TPM1, TRHDE, WNT2, WT1

Column: 6605505x6.xls-HYPO_gene-associated_CGI-Gene_Symbol
Caption: Click here for additional data file
Genes (10): CABLES1, DCAF4L2, FOXC1, MSX1, NKX2-2, PCDHGC4, SGCE, SYDE2, TP53TG3, ZNF793
